Gene lists read by software from the paper's tables and supplementary files (Rummagene). Names were converted to human gene symbols, whatever the organism studied; row order is not kept.

Genes (120): LANCL3, EDN1, PGCKA1, PON1, APLN, SEL1L3, C3AR1, CCL5, FAM107A, CRYBA2, STEAP4, AQP2, LRAT, CRYGD, PLD4, CRYGB, COL20A1, CYBB, CRYBB1, ITPRID1, CXCL13, TLCD2, ITGAX, APBB1IP, ALB, GLP1R, PGBDF, CFI, DNAI1, CAPN3, CD180, SLC16A8, CD86, LILRB4, ITGAM, MATN2, TC2N, EPS8L1, NEK5, GPR37L1, MYO1F, RPE65, INPP5D, LGSN, MX1, CRYBB2, GDPD3, SLAMF9, NOSTRIN, CCL2, FGL2, CST7, CTSS, CASR, ERMAP, MIP, FLI1, IFI16, GJA3, PABPN1L, CD68, PHF11, SYK, SYCP1, ALPK1, CCL3L3, SLFN13, SLC38A5, LCP2, LCP1, HLA-A, RTKN2, CRYBA4, RGR, CLDN23, RTP4, CRYBA1, HCK, CD72, RSAD2, TLR2, CCND2, LRG1, CXCL10, DNAH8, CA12, FBXO5, ITGB4, FBXL7, SLC15A1, ISG15, ZBP1, TMEM119, CSF2RB, DLX3, CRYBB3, CRYGC, PIGR, LY9, KRT12, CCL28, TIMP1, CPLANE2, COL8A2, OLFML2A, IL18BP, TRABD2B, MPEG1, ANGPTL4, CLEC7A, BCL3, CYTH4, CRYGS, CMTM3, HAO2, LYZ, GBP2, CRYAB, BIN2, SERPINA3
Column: Table_1.XLS-Sheet0-2000-2018_QIAGEN_All_rights_reserved
Caption: expressed genes (>1.5 fold) in the Rp2-DKO mice as compared to the Nrl-/- mice (**Supplementary Table S1**)  Differentially expressed genes in the Rp2-DKO mice  Click here for additional data file

Paper: PMC6460013
